Source: Rummagene, which extracts columns of genes from supplementary tables. Genes are given as human symbols even where the study used another organism, and not in the table's order.

Genes (5): SPP1, BGLAP, RUNX2, TNFSF11, TNFRSF11B
Column: biology-14-00139.nxml-Table_2-Unnamed_0

Paper: PMC11852002
